Paper: PMC12357483
Source: Rummagene, which extracts columns of genes from supplementary tables. Genes are given as human symbols even where the study used another organism, and not in the table's order.

Column: 12915_2025_2349_MOESM1_ESM.docx-2-Target
Genes (7): PAX6, HDAC3, RCOR3, HDAC1, MAP2, GAPDH, HDAC2
